Paper: PMC6677314
Gene lists read by software from the paper's tables and supplementary files (Rummagene). Names were converted to human gene symbols, whatever the organism studied; row order is not kept.

Column: pone.0220573.s019.xlsx-Sheet1-Gene_ID_of_Human_Orthologue
Caption: factors generated by the PH fibroblast, we analyzed the conditioned media by mass spec (**S2 Table**)  Final enriched proteins from RV fibroblast secretome.(XLSX)  Click here for additional data file
Genes (133): C4BPA, RUVBL1, DNAAF10, GCNT1, ADAM10, CIAPIN1, GAMT, PSMB1, SEC13, EZR, SFRP2, KRT85, KPNA4, CASQ2, INHBA, CFD, BDH2, COL8A1, ATP6AP2, C1GALT1C1, CPE, CFB, LTBP2, FST, EFEMP2, PLAC9, ALAD, CSRP2, MIF, C3, CTH, PDLIM1, CDH2, AK1, ALDH1A1, CLIC4, B4GAT1, SERPINB9, IGFBP2, TIMP1, TGM2, COL1A2, SDF4, LOX, MSLN, KLK10, PLG, KRT7, OSTF1, EFEMP1, FSTL1, DUT, SPARC, GSTT1, KRT74, HTRA1, BDNF, BCAT1, LFNG, HINT2, RCC2, CHST14, FKBP10, RPIA, UCHL1, ADPRS, SERPINB6, RANBP3, PLOD2, RCN3, CASP3, OTOR, PRSS23, PSPH, BCHE, EXT2, B3GAT3, MST1, ANXA3, RGN, DTD1, FBP1, VBP1, OLFML3, EXT1, SHBG, LDHA, ISOC1, ANXA8, KRT8, NECTIN2, HIKESHI, ASRGL1, CXCL16, GALNT1, APOA1, BCAM, GALM, MFAP4, RDX, COL11A1, ST3GAL1, CRABP2, DNASE2, CST3, CDH11, TAGLN, IGFBP6, PHGDH, RAD23B, LMO7, PSAT1, MET, PSMB9, LOXL1, NXN, CTSL, CALU, PROS1, ATP6AP1, COL3A1, DSC2, VPS25, NHERF1, BMP2, MYH10, HDHD2, CARHSP1, DKK3, KRT19, HMBS, VEGFA, CTHRC1

Column: pone.0220573.s018.xlsx-final_genes_fibroblasts-Gene
Caption: the fibroblast transcriptome. We performed RNAseq on fibroblasts from three animals from each group (**S1 Table**)  Final enriched genes from RNA-seq from RV cardiac fibroblasts.(XLSX)  Click here for additional data file
Genes (2036): CCDC50, CAMKK1, ZNRF2, DTX3, SULT1B1, PTGR2, ZC3H11A, HADHA, PYGO2, P3H2, PTN, PRKCB, COL5A3, SMAD1, CYB5A, SCAP, LAPTM5, LRRC3, DUSP1, SACK1G, ASF1B, GBP5, LIMK1, ATMIN, ASZ1, PROS1, OTUD5, PRICKLE1, SNX2, LOXL1, DDX17, HMGCS1, TBC1D1, FHL1, DYNLT5, TMEM254, PDE1A, SGSH, HMCN1, ADCY3, NOCT, ZFP2, NCF4, PKNOX2, DLAT, YBX1, DPAGT1, TRIB3, CDV3, DOK1, TOMM40L, TRIM56, GNAT2, ARFGAP3, PKDCC, ZNF331, EFNA1, TANGO2, NYNRIN, TXNRD1, HAUS1, FST, HBP1, SELENOV, PIAS3, CTSC, RNF207, B3GALNT2, ZSCAN26, SDS, EPHX1, CACNB3, PNRC2, DAZAP2, JAM3, PTCD3, SQOR, HPDL, MEIS1, MYOC, AIF1L, ITGB4, AACS, SFXN2, TRH, P2RY2, AKT1, FDFT1, LOXL4, PLA2G15, NAMPT, KCNK17, LTV1, FAM3C, ST8SIA4, PCYOX1L, JUN, CASK, CENPI, CHSY3, L2HGDH, CREG1, ZDHHC9, LHFPL6, SERPINF1, MATR3, ASPN, C1QL1, LARP6, LILRA4, PCED1B, ESM1, SLC25A1, ACSL3, VHL, CRISPLD2, DDR1, HR, GABRA1, TWIST2, PLEKHD1, IQSEC1, PPT1, YME1L1, RBP4, CPZ, TSFM, HMGCR, CBLB, MICU1, CCR10, SLC27A4, ATF3, ITGA10, IKBKG, MMP9, CD81, SMAD9, DCK, COL11A1, PDLIM5, CCDC117, EFS, SMARCD3, TMED7, GOLGA2, NGEF, MDFIC, POLR2M, GOLIM4, TKT, MCM8, CPSF2, CCDC85B, MZT1, APBB1, ALG2, AMPD2, PLEKHG1, HOMER2, GPC3, MTFR2, ZBTB2, SDC3, PTH2R, NRM, GALNT15, NUF2, GTPBP2, SYT12, TTC9C, PTGES2, ABHD5, MGP, ANKRD10, COL1A2, CTDSPL, GSN, TOM1, UCP2, REM1, CDKL1, CDA, SERPINB9, TMPO, EZH2, DAP, GGT6, RAP1GDS1, FIBIN, UAP1, CXCL2, NFE2L2, MAEL, CELA3B, MDGA1, SLC5A6, ARMC1, SMU1, LPAR2, DNMT3A, LMOD1, EPB41L4A, SERTAD4, OMA1, FAP, GLO1, GIGYF1, CSPG4, TSPAN11, GPR161, NDUFAF7, FN1, APBB1IP, NADSYN1, HACD4, MTHFD2, ADGRL1, SMO, SCARA5, PIP4P1, TCF19, CCN1, FIZ1, LXN, HSD3B7, TRIM21, NFKB2, CNN1, FBN2, CEBPZ, PCLAF, SENP6, KCTD11, NEGR1, BOC, LRR1, PPDPF, PLK4, ARHGAP24, NRBP2, KLC2, BHLHE41, KATNAL2, MAP3K7, KCNAB1, CERS1, ARHGAP4, SND1, STK25, ATRIP, ZNF385B, OIP5, CTNNB1, STX18, PGAP6, STRIP1, MBLAC2, CHP1, STT3A, LTA4H, AURKB, SPTBN1, ENPP1, FCHSD1, KCTD1, HDAC11, ADAMTS1, DNASE1L1, PM20D1, ANGPTL4, RBM7, TSNAX, MINDY4, SLC46A1, NIBAN1, NOVA1, CORO7, CKAP2, CASKIN2, SIGMAR1, POPDC3, RELL1, FCGR1A, CCDC80, MACF1, ISLR, EXO1, PLPP1, SLCO2A1, ZNF502, SSBP2, ANK3, SH3BGRL, FABP5, PLCD1, PHETA2, FGF2, SMOX, TCN2, CCDC102A, HIRIP3, XYLB, ADM, TGFB1I1, NET1, AFAP1L2, LARGE1, H1-3, DEPDC1B, SLC26A11, ACVR2A, TMEM51, GTF2IRD2, GJA5, FASTKD5, PRPSAP2, SSH3, HECTD2, B3GNT9, ERICH5, TMEM185A, MRAS, CPXM2, WDR6, MBD4, TDG, THAP1, SAPCD1, GPBAR1, CYRIA, PRR5L, PYGB, GALNT5, MST1, EIF5A, PLCB3, BATF2, NCAPG2, NAA15, RASA1, GPR137B, HNRNPA3, SNX4, SLC22A4, MTFR1L, RGS3, NSF, GGT1, RAB3IP, EIF4G2, H2BC5, MFAP5, NFKBIA, HDAC7, ITM2C, PTTG1, GPM6B, ADTRP, ARL2BP, PCGF2, ADGRL4, UBE2D4, ARHGAP1, DHX15, TSPAN33, TMEM41B, SCD, ELOVL7, TMC6, TRAF7, ABCC3, DIMT1, ARL4D, NUP35, RIOK3, FCER1G, TANK, FOXS1, PIGF, ST6GALNAC2, SLC46A2, XRCC6, IQCK, KRR1, MID1, HGFAC, CA11, CDK1, NXT2, ARAF, DMD, PIMREG, TNFSF18, PLD3, PGRMC2, CD14, GAL3ST4, SCARB1, COL4A1, OLFM2, MAB21L1, TAX1BP3, RSAD2, NAPG, RBM4B, MAD1L1, CDKN2B, KATNBL1, YIPF3, EFHD2, KCNS3, NMNAT2, RASGEF1B, FEZ2, PRODH, DGKQ, HSD11B1L, FXYD6, EPHB4, PAFAH2, ADCY4, IL15, MIMS2, TM7SF3, TM9SF2, CAVIN1, NRBF2, SLC29A2, DMTN, NPR3, PCNP, LBH, VPS18, COL8A1, CSNK1G3, FBLN5, SURF4, NRAS, BAMBI, SLC5A2, SARDH, BDNF, SLC16A1, MFGE8, UBA5, DIAPH3, PKIB, FSTL3, TAPBPL, ATF6B, CCDC47, LRRC42, PDLIM2, RDH13, CDC25B, PLK1, NDC80, PLOD2, PROCA1, MLLT3, SPNS1, SOX4, TGFB3, TMEM220, SUV39H2, WIPF1, C2, PTK7, FGD1, CRYAB, ST6GALNAC6, HERC4, PRRG1, ALG10, IGFBP7, PRDM8, GNAL, IGF2BP3, MAG, VSNL1, ARHGAP27, ACSS1, CEP44, FANCI, SLIT2, COL6A1, MASTL, FAIM2, PCSK7, CD37, GPR183, ECM1, CSF2, PDIA4, BAG2, PLD1, POLA2, SNAI1, TARS2, PIP4K2C, ITGB5, RFC5, SGO1, CTPS1, CRIM1, COL18A1, CPQ, SLC27A1, LAMA4, AMY2B, NTNG2, PCP4L1, GPM6A, PCTP, HES1, TMEM8B, DENND2C, GPAM, GCGR, ACAT2, TCF23, SLC25A35, CDC20, WDHD1, ADIPOR1, CHPF, TMEM97, TTC13, FAM8A1, TSPAN12, KLHL22, RHOT2, AOX1, CNN2, SERINC3, RSPH10B, SET, SEL1L, PYCR1, CDC6, CXCL8, SCG3, PTGDR, ATF5, KRT19, DHX58, SMTN, CTNNA1, GLT8D1, COL6A2, NEU1, RBM39, DELE1, ABHD17B, AGPAT5, PIGT, UPK3B, SMOC1, BTBD19, SH2D5, GAB1, LOXL3, GLI2, FZD3, ZNF608, ATP13A2, LMCD1, REEP4, RCSD1, TRIM34, APOA1, NXN, CCNA2, OS9, FANCD2, CXCL16, IFIT3, MFAP2, SGMS1, HNRNPR, SHC1, FBLN1, ITPR3, NPR1, TULP3, DNAJC3, TCP11L1, GLT8D2, LYPLA1, B3GNT2, ANXA11, PRKG1, SCAMP2, PRSS35, ALDH16A1, CENPH, SLC36A4, PRKN, CASP4, GPC6, STX11, CDIP1, PLEKHA3, PPP1R1A, ST8SIA1, ARSL, RHBDD1, SMG8, RNASET2, NUCB1, CD2AP, ANTXR1, RAB3D, COTL1, ABCD3, PLP2, ELP3, PRG4, ATP1B1, ADAMTS15, BCAT1, DCTN5, ACTR2, JADE3, IGF2R, DHX29, RAD52, KCTD18, AKR1C4, RAB26, NSDHL, DLGAP5, RECQL5, GRIK5, PARP12, ITGB3BP, LIN7C, TM4SF20, PLA2G4A, TXNL4B, LDAF1, BCL6, CIPC, SMC4, AJUBA, NT5DC1, PLTP, PLAGL1, TLR2, ANKRD6, RHBDF1, BET1L, MAPK8, TMEM176B, HSDL1, ELOVL4, ECE2, FXYD1, PDK4, CENPF, ANGPTL1, CIDEB, TIPE1, PIP4P2, CDK14, IGFBP2, IPO11, CD74, HEXB, LEPROT, TMEM164, PPP1R11, ZCWPW1, NECAB2, PORCN, KCNK6, RECK, SERPINE1, JKAMP, LYPD3, RNF19B, WIPI1, SEMA4D, DPH3, MICAL1, CAPZA1, LYAR, MIS12, GDI1, GPR68, SLC17A9, CAPN6, CRTAP, PRPF19, CSDC2, ITGA9, MIOS, CXCL13, NUB1, DYNLL2, JAM2, CTXN1, DPYD, UHRF2, FBXW12, DZANK1, ADAM15, HK1, MIS18A, PLSCR3, SLC16A7, GPX3, ATAD5, STRADA, GNPDA2, CASP8, IRF1, IL20RB, SLC2A10, TMEM62, DKK2, LRRC25, KIF18A, ALDH6A1, PAQR4, STAMBPL1, TCAF1, YIF1A, MAOB, ATG7, TRAIP, ARL8B, SLC2A1, GNB5, CDKN1A, CCNF, ZPBP, TPM4, ERLIN1, LNX1, SEC63, CDCA5, TLE3, CDC23, TNC, M6PR, EMC10, UPK1B, APLF, ZNF410, DDX5, MZF1, QSOX1, MUSTN1, FZD1, ARHGDIA, B4GALT2, TAP2, KIF20A, CROT, EHD2, TBC1D17, MXD4, SEH1L, TULP2, H2AX, TMEM38A, RAD18, AQP1, SPAST, TADA2B, ZMYM5, CRK, LTBP3, EEPD1, CCDC112, ZNF350, POLL, MAGED1, ACSL1, FKBP10, MBOAT1, TMEM98, RAP2C, SGCB, ABCB7, ROR2, RAD54B, PDXDC1, SERPINC1, OMD, CDC42EP1, JAZF1, TRIM27, EPHB2, PBX3, NEK6, HSD17B7, CXCL12, LRP11, ETS2, CCDC8, WDR45B, B4GALT7, PPP5C, GLB1, SUPV3L1, MEX3A, DUSP6, HCK, SRPX, TOB1, PPT2, IKBKB, TLE1, ASPH, TPPP, CYB5R3, FTH1, ZNF304, CHTF18, PRPSAP1, ITGBL1, APH1A, GDAP1, BUB1B, MYOZ1, ARHGEF39, PAPOLB, ANKRD1, PLPP7, AP1S2, PMCH, PDK1, SDAD1, GPD1L, PMEL, F3, GNPDA1, IMMT, ZWINT, MAN2B1, TSPYL1, BCKDHB, SHCBP1, UBE2V1, CDH11, ACVRL1, TMEM47, PLXNA2, PRDM6, CLCN2, ELMO1, HPCAL4, EMILIN1, TIFA, A2M, ACSS2, CYP8B1, TMEM54, CEBPA, EZH1, TSC22D3, CGN, SPEG, SERINC1, FAIM, BCAR1, FOCAD, HSPB6, FAM149A, CDH1, THBS2, ABHD15, GFM2, ZNF2, CNP, PLCB4, PCYT2, SMARCD2, MFAP4, MDH1B, SLIT3, PPIF, SFRP2, SNX5, KIAA1191, LGALSL, SPON1, PLIN3, GLIS2, RAD51B, BIRC5, DOK4, CYP3A4, TGM2, MGST1, CNTNAP4, PTPRK, CHST1, TTC14, GTPBP10, STX3, RNF185, GRK2, GUCD1, ABHD3, BACE2, CEP57L1, IFT122, MEN1, MMP19, METTL13, CENPA, SPDL1, CYP51A1, SLC71A2, KIF20B, CDC5L, NAB2, GPI, SLC25A25, GRPEL2, ERLIN2, LMO4, PEF1, PSMD13, NUS1, VAC14, PTPRA, SPRY1, FOXO4, CCNL1, KRT18, PDZK1, CITED2, TBC1D2, KIF2C, TMTC1, OSR2, PGM2L1, PEAR1, PLXNA3, RHOBTB1, MAFK, RIN2, CTSK, IL17RC, LFNG, NUMBL, RGS5, PSRC1, NAA50, CDCA2, SLC25A15, PPFIBP1, ESAM, CADM1, RECQL4, EPB41L5, ZNF521, PPP2R1A, PSMD12, BNIP3L, TBX2, ITGA6, GPSM2, SLC9A5, SLC39A8, BCL10, ADAMTS12, APOLD1, OVGP1, SKA3, FGF16, ANKRD27, TACC3, SGTB, CHI3L1, SLC38A5, N4BP2L1, PARVB, EDNRA, KATNB1, CCDC9, ARNT2, KRI1, ARHGAP18, SREBF1, RTP4, RND2, CTHRC1, FAM110B, SC5D, CARMIL1, CYP26B1, CTBP2, MAP4K2, ACKR3, KIZ, AKAP7, JAG1, MAGED4B, ALDH1A1, AGPAT4, MAPRE3, ATXN7L3B, PCNX3, ERP44, SOD2, RAD21, MDFI, FBXO6, SLC25A12, SERPINH1, CHEK1, RFC4, MMP23B, DBR1, LPCAT3, GYPC, SAMD12, TM7SF2, RAB21, PEX3, DCTD, PMS2, RAD9A, IGF2, KIF11, DSN1, DAB2, ADPRHL1, C1QTNF1, LONRF3, CDKL4, EFCC1, MTUS1, BNIP3, PTPRF, FANCA, GFPT1, CD46, DEK, ERCC5, DNAJB4, SLC39A7, MRC2, CCT3, PRMT6, FTO, KIF23, ARF4, TRIM11, ENPP2, SPNS2, ANO5, FYN, SLC43A1, H1-0, SLC13A4, WDR3, PLK2, ARHGAP10, MANBA, PTGR3, MVP, PI4K2B, CYB5B, TMEM39A, FGF10, ARHGAP29, PLOD3, MSH2, EZR, SLC38A4, KLHL36, LYSMD2, DSEL, ZNF703, MYH11, PLEKHA4, PDGFA, ZNF48, FCGRT, TADA1, RPS6KA4, HPS1, PC, SLC68A1, P2RX7, PATJ, SUV39H1, SDC2, KCTD15, RTEL1, CALCOCO2, SRC, CACNB1, HEATR3, CDKN3, CASP3, NDEL1, GLRB, PAXBP1, TMC4, SMARCA1, ITGA4, APP, CD68, SGCE, PAQR6, MCM5, MERTK, ATAD3A, SPARCL1, NR2F2, COG3, UBTD2, LOX, LMNB1, GPR84, VCP, LPO, FBXO44, LZTS2, AVIL, ZNF697, PI16, MIS18BP1, CCDC69, LDOC1, DPH6, MIMS1, PAK3, SERP1, MYBL2, HDAC3, LNPK, SLC25A19, YWHAQ, PCGF6, ALKBH5, CGRRF1, LRRC40, LIPA, MMP16, ARRDC2, SLC4A3, CALHM2, ARHGAP6, LGALS9, NPC2, ALDOA, CHMP1B, RAB15, GOLM2, DENND2B, SDC1, CKAP2L, PLEKHM2, MSLN, SEC23B, SCRN1, COMT, RAB7A, LRRC17, IL1A, SLC35C1, SSBP3, RNF144B, PPFIA4, TULP1, TNFRSF10D, DAPK3, REPS1, TMEM43, RAPGEF3, SYS1, CLU, RETREG2, GATA5, SLC8A1, CAPZB, MMP12, TUBA4A, CHAC1, ANKRD13D, PTPRR, MCM3, POLD3, ACTA2, GSTO1, ODAD3, ESPL1, MPP1, MAPKAP1, DHRS11, ESCO2, NFIB, RCOR2, SS18, FIGNL2, NDRG1, TMEM107, MACROH2A2, GLDC, FBXL4, CHAF1A, PDSS1, EMX2, AEBP1, SYT11, SACK1D, TMT1A, WDR86, TYRO3, PFKFB3, ARG2, RGS7, CDKN1C, PEA15, THPO, ALDH1L2, PLA2G4B, CSGALNACT2, ISYNA1, NT5C2, REEP1, TIMP3, RABEP1, NT5C3A, GMCL1, ALDOB, A2ML1, FES, PPM1H, ARL10, ORC1, NMD3, TFPI2, NECAP1, RHOU, DPYSL3, PPP1R9A, FUT1, TNFRSF21, NREP, QTMAN, AIFM1, TMEM119, CCND2, CUL1, TNFSF13, CYRIB, PLXDC1, TMEM53, FZD4, MLXIPL, TGFBR2, ITIH5, NHERF2, RINT1, PDE6D, CPSF4, GALM, MRI1, G3BP1, NFIA, ERBB2, SNAP23, EXT2, CENPL, C1QTNF6, IL16, GMPPA, KDELR1, P4HA1, TUBA1C, RRAGA, SMOC2, VOPP1, CSPG5, CLPTM1L, DTX2, P2RX4, ZNF70, NRBP1, SUMF2, EPYC, FRMD4B, TMPPE, UBR7, SLC11A1, GYG1, C1QB, POSTN, CDR2, EPHA7, TCF21, BTD, CEP162, EPHA1, TOE1, LMAN1, SGK3, RBM5, HEYL, LHFPL3, CSTF2T, RRM2, MAP10, DCP1B, NID2, LAMC1, CCNE1, IDI1, THBS1, SDHA, CUL3, RNASEH2B, ODF2L, GADD45B, ECM2, AK4, DCPH1, FGL2, GPS2, FAS, RUMY1, NRIP3, RUNX1T1, ABHD6, OBSL1, CTH, CNOT7, HYOU1, FIGNL1, GALNT16, USP1, SMAD7, INHBE, MNS1, UNC45A, VWA1, BCAS1, ORMDL3, BIRC3, TTK, DDX23, SMPD1, DGAT1, OPTN, EEF1AKMT1, CDC42BPG, TNXB, PTP4A3, ME3, AQP11, SLAMF9, TMEM150C, DOCK6, ELN, INTS11, TMEM216, EPDR1, RELL2, EML3, B3GALT2, PODN, KCNMB4, TYROBP, KLF13, EVC2, PRPF4, MEPCE, MCPH1, CEBPG, CAV1, SYT4, FPGT, ARHGEF9, VPS26B, MAPRE1, NTN4, AMIGO2, DSG2, EGLN3, ERF, RRAGD, SCG5, CAAP1, VPS45, RPUSD3, PHACTR3, RNPC3, GDPD5, ARMCX6, KLF11, CAB39, DNM1, RARA, PNRC1, PHF1, CYSTM1, MXRA8, TMEM150A, ISL1, HNRNPH2, SLC6A8, ORC3, ZCCHC10, MAN2A1, PITPNB, SLC26A2, LIMCH1, LRRC8D, GBP4, NEK2, DUSP7, SLC16A3, DDX41, P3H1, SRP54, SUOX, MS4A8, PRDX3, FBXL14, PRSS2, RPA1, PRR14, SYNPO, PDLIM1, ALS2CL, ESRP2, CMTM4, GREM1, MMACHC, TMED10, USP47, CFB, PTPA, SYVN1, NPY1R, EML5, BDH1, ENG, PCIF1, CENPT, STAC, NUSAP1, LAMB1, FNDC4, MEOX1, KNSTRN, SLC39A13, PEDS1, DCX, CLTRN, CTSB, RBCK1, SLC40A1, NMNAT1, XRRA1, PCBP4, GPC4, ARMCX2, AOC3, DARS2, OGN, ANXA3, ZDHHC13, HS3ST2, TSPAN13, IL7, TSPAN15, SPRYD3, TBC1D12, SSBP4, BIVM, RAD54L, SRGN, YJU2B, FAM171A1, EPHB6, WTIP, ANXA4, PON3, PCBP1, MSX1, RIMS3, SRSF1, CC2D1A, ANP32E, GEN1, SERPINE2, ARID5A, ZACN, PALMD, CLMP, SMIM5, PIGS, ABCB6, AMT, RBBP8, SLC35D2, PAK1, RAB4A, TAP1, TUBB3, AP5S1, GCNT1, TMUB2, CUEDC1, ZC4H2, ELOVL5, RAPGEFL1, ME1, ITGA2, DUSP26, ADAMTS10, TRIM45, PLXDC2, PLIN1, HSPA12B, TRPV4, SLC1A5, STX1A, LINS1, PTPN13, RBM23, TCAF2, CACNA1G, AGER, OFD1, CDC25C, ZFP36, PBX4, PAQR7, AADAT, ARHGEF5, SLC1A4, MKX, NR5A1, KDELR3, WEE1, LRIG3, DNM1L, SLC2A6, KIF15, ANXA8L1, POMGNT2, VAX2, PPM1D, SRSF2, ZNF383, ARMCX3, CCN2, ZFP36L2, SPAG5, VAT1, MAP3K6, PI3, STK38, SLC39A1, MAPK8IP1, NRK, AK2, TMEM39B, L3MBTL3, SIGLEC10, TRPC4, BCHE, CD247, WNT2B, SAMD14, TXNIP, AURKA, BORA, CD34, FABP3, HSD11B1, RHNO1, MYO1D, ID2, FBXO5, MSMO1, LRRN2, SAMSN1, DGKZ, ANGPT1, RGL1, ASS1, COLQ, FADS6, LY6E, PDLIM3, PRIM2, PPM1A, MMD, COL12A1, PLBD2, KCNK5, ZWILCH, CRY1, FGFRL1, TBK1, ARHGAP20, TMEM41A, ARHGEF25, RAB1B, KIFC1, XPA, INVS, RNF125, CEACAM1, ZNF226, RTKN, HTRA1, ESPNL, ECT2, SLC31A1, RFX2, CDH8, TXNDC5, MYB, NCAPH, CHAC2, IGSF8, TK1, LRAT, AP1AR, CHN1, GNS, LDB2, STAT4, ARMC9, RAD51, IL1B, ITGA7, PALB2, GPRC5A, ACSL6, IFT80, TDP1, RNLS, YPEL2, TECR, DUSP10, SLC37A4, TUBB4A, LPCAT1, CDCA8, SYNGAP1, POLE2, CCNB2, SLC16A13, UNK, FADS2, TBC1D10A, PRSS12, RGS11, NINJ1, OGA, SLC35F5, NABP1, ARMC10, PLEKHA6, ABCC5, DDAH1, SORBS3, TROAP, EXOSC2, CCL3, HSD17B12, KCNJ2, PCOLCE, HSPB8, PCDH1, WDR24, SFSWAP, GPNMB, CPE, SPATS2, LCP1, PSAP, FLI1, APEX2, PLAT, CEP55, ATG13, NUDT4, RAB33A, INSIG1, NAGLU, MAL, GRAMD4, NIPAL1, CCNG1, PPP1R13L, SLC25A30, MOB4, EWSR1, PNPLA2, NEK8, CENPK, SCLY, IL21R, TUBB4B, TMEM131L, COLEC12, PLAU, MVD, LITAF, PARP16, SLC25A40, KRT8, STK38L, SPC25, PRC1, RABL3, ERG, CHST2, TEAD2, EFHD1, IGSF9, RASL12, AAAS, RHOF, RIPK3, IRAK1, SEMA3D, PFKL, POMT1, TRAP1, MATN2, ZNF367, CCNB1IP1, NDRG2, PLCD3, SLC12A2, SH3BP5, L3HYPDH, MKRN2, ZNF711, KIF22, TFPI, PCED1A, FGR, G6PC3, CDH6, ZMAT2, MLX, IDH1, NOS1AP, MCM7, TBX20, CCHCR1, CHPF2, PTGER4, GJB3, KDELR2, ACSF3, PPP2R5B, PABIR2, ANKH, HMMR, KCNJ8, POLR3G, NECAB3, KIFC2, ATOH8, PCBP2, PACC1, TIPARP, RASSF5, PDK3, GGT7, EPOR, NCAM1, WWP1, ZDHHC3, MKS1, LAMB2, CSE1L, C7, GDF6, TACR2, TPX2, EEIG1, BANP, GSDME, ELOF1, MELK, OPA1, BUB1, CDH13, ITIH4, ORAI3, CASTOR1, ALPL, TMEM109, GULP1, SWAP70, PSEN2, COL8A2, CENPQ, SLC16A14, MAL2, PRKCQ, PMEPA1, ITPKC, FUCA1, TMEM167B, PBXIP1, POC1A, ALDH18A1, TTC7A, FBP1, DDX19B, SLC25A27, POMT2, SART3, GDPD1, FITM2, USP33, BPNT1, C4A, SGCD, PLIN2, BAHD1, TMEM63A, CNN3, CTNNAL1, ANKRD29, CDCA7L, TMEM198, RHBDD2, PLSCR1, CCN5, ZFAND3, LPL, TMEM260, TMEM65, ELP2, POLR1F, FLRT3, TFEB, GPR75, NACC2, DRD3, RNF34, MEF2A, CFH, CRELD1, AHCYL1, CGREF1, JADE1, COLGALT1, PSMD1, OSR1, CMKLR1, SARM1, MPI, ALDH4A1, SIRAL2, PPP1CC, CS, HNRNPH1, CCL4, ZNF775, NLN, AGMO, TGFBR1, LARS1, RBM28, GRAMD2B, PGAM1, CYP21A2, MAD2L1, CYP27B1, DLG3, CXCR4, STK40, RDH10, OXA1L, MAF, LURAP1L, GK5, MTCH1, ZSCAN12, UBE3A, EIF2A, FAM117A, EFEMP1, SPIRE2, IGFBP4, KIF4A, SYNC, ADAM19, THG1L, IYD, SOX5, PJA1, ZNF777, AP1S3, RNASE2, CCDC3, NUDT7, MTF2, SHMT2, FBP2, BGN, DSC2, CARD11, POFUT2, EVI5L, SLC8B1, GTSE1, RHPN2, CAPNS1, NFE2L3, CYGB, TTR, ACSL5, RNF6, CCDC85C, CCNB1, SLC46A3, CCNE2, MATN4, KLHL13, IGFLR1, PRIM1, ATG4C, EPHB3, KIFAP3, NFATC4, USP27X, ALDOC, TMCO1, IL33, HADHB, C1QA, PGM5, ARPP19, SELENOP, DYM, ARRDC1, RNF122, PTPRB, ERCC3, MGAT1, P4HB, NHERF1, CREB3L2, THSD1, KDM8, CYB561, NEIL3, RUFY3, TSPAN17, INTS14, NOSTRIN, TMEM86A, FADS3, TNFSF13B, STEAP3, BEND6, RNFT1, RUNDC3A, TM6SF2, MGME1, SMAD6, BASP1, SCP2, STIL, GOSR2, RAB7B, HPCAL1, NSL1, SMARCAL1, SBSPON, MINDY1, MEST, SPARC, S100A1, COPS7B, RGL2, CENPN, MAD2L1BP, FAM13C, YKT6, NR2F1, COPS3, ORAI1, TGFBI, SMAP2, MAP6D1, FKBP14, PRKAB1, ST3GAL5, SPATS2L, NKRF, S1PR2, UBE2C, TCF7L2, FBXL3, SORD, SMPDL3A, HYLS1, ANGPTL5, TRIM7, MARCKS, ERCC6L, PLOD1, DDOST, ABCD4, RXRA, ATP2A3, FSCN1, SHB, CD36, SLC19A1, PSMD2, DRC9, CLEC14A, EIF4E, CBX1, GRAMD1A, AXIN1, REEP5, GARIN2, HASPIN, PRKCSH
